Paper: PMC11581964
Source: Rummagene, which extracts columns of genes from supplementary tables. Genes are given as human symbols even where the study used another organism, and not in the table's order.

Column: fonc-14-1458344.nxml-Table_1-Marker
Genes (55): BCL6, CCL2, CCR7, CCR8, CD163, CD19, CD2, CD3D, CD3E, CD68, CD79A, CD86, CD8A, CD8B, CEACAM8, CSF1R, CTLA4, FOXP3, GATA3, GZMB, HAVCR2, HLA-DQB1, IFNG, IL10, IL12A, IL12B, IL13, IL17A, IL21, IRF5, ITGAM, ITGAX, KIR2DL1, KIR2DL3, KIR2DL4, KIR2DS4, KIR3DL1, KIR3DL2, LAG3, MRC1, MS4A4A, NOS2, NRP1, OCA2, PDCD1, PTGS2, STAT1, STAT3, STAT4, STAT5A, STAT5B, STAT6, TBX21, TGFB1, TNF
